Paper: PMC13665583
Gene lists read by software from the paper's tables and supplementary files (Rummagene). Names were converted to human gene symbols, whatever the organism studied; row order is not kept.

Column: MINF-45-e70061-s002.xlsx-Table_S1-Unnamed_1
Genes (8): BLK FGR FRK FYN HCK LCK LYN SRC
